Paper: PMC10790724
Gene lists read by software from the paper's tables and supplementary files (Rummagene). Names were converted to human gene symbols, whatever the organism studied; row order is not kept.

Column: mmc1.xlsx-Tabelle1-Gene_name
Genes (9): SIRT5 NKPD1 ZNF566 ARHGAP31 CAPNS1 MOB3C FBN2 PDE4DIP CCDC17

Column: mmc2.xlsx-Tabelle1-Gene_name
Genes (140): VEGFA CAPNS2 KRIT1 RAF1 FOXH1 BMPR1B NUBP1 BMP4 EIF2AK4 PTEN GSR KIT SOCS1 NDOR1 CAPNS1 PDK2 JAK3 FLT4 TGFBR2 TGFB3 SMAD1 SMAD9 ERCC2 GDF5 ATF4 FGF1 PDGFRA ENO1 FLT3LG FGFR2 HIF1A STAT6 ACO2 CAPN1 MAPK1 ADAMTS1 KRAS TWIST1 ACVRL1 TGFB1 SMAD5 CIAO2A STAT4 FOXG1 ACVR2A THBS4 HSF1 BCL2 EGFR CAST STAT5A MAP3K7 CDK2 MRAS BRAF EGF CIAO1 TRPC1 DAXX PCNA IGF1 CAV1 FTH1 LRG1 FOXO3 PPAT GRB2 FOXF1 ARAF SOS1 PCLAF MET MAP3K1 CTNNB1 KDR CAPN7 MAPK8 CIAO3 CAPN10 CASP3 MYC MAPK3 FGF2 JAK1 CDK4 POLD1 SMAD4 EEF1A1 BMP7 TGFBR1 FLT1 SOS2 MYO18A STAT5B TFRC MMS19 CIAO2B STAT2 PDK1 SMOC1 PARP1 CASP9 SMAD3 CSF1R GIPC1 STAT1 BMPR1A TGFB2 PDK3 IGF1R BMP2 ACVR1 MAP2K2 CAPN5 STK4 VIM BNIP3 JAK2 BMPR2 STAT3 MAP2K1 CAPN6 PDGFRB FLT3 CTNND1 CAPN15 AHNAK CIAPIN1 ENG TBX4 CAPN2 FGFR1 GDF6 GCK HRAS SERPINE1 BCL6 APAF1 KCNK3 KITLG
